Source: Rummagene, which extracts columns of genes from supplementary tables. Genes are given as human symbols even where the study used another organism, and not in the table's order.

Genes (14): CYP24A1 DLGAP5 F2R FEM1B IQGAP2 ITGA11 LGALS3 MAPK1IP1L NPHP1 PIAS1 PTP4A2 SAMD4A SOCS4 WDHD1
Column: 12711_2016_189_MOESM13_ESM.xlsx-Plan1-Unnamed_1

Genes (36): ACYP1 AREL1 ARHGEF15 CLOCK CLUH FAM222A FCF1 GCLC IFT43 JDP2 KHDRBS2 KLHL31 METTL16 MLH3 NEK9 NMU ODF4 PAFAH1B1 PDCL2 PFAS PGF PRIM2 PROX2 PTGR2 RANGRF RAPGEF2 RPS6KL1 SLC17A6 SLC25A35 SRD5A3 SYNDIG1L TGFB3 TRPV4 VRTN YLPM1 ZC2HC1C
Column: 12711_2016_189_MOESM14_ESM.xlsx-Plan1-Unnamed_1

Genes (42): ACYP1 AREL1 ARHGEF15 CCDC92 CLOCK CLUH DLST EPHA5 FAM222A FCF1 FLVCR2 GCLC IFT43 JDP2 KHDRBS2 KLHL31 METTL16 MLH3 NEK9 NMU ODF4 PAFAH1B1 PDCL2 PFAS PGF PRIM2 PROX2 PTGR2 RANGRF RAPGEF2 RPS6KL1 SLC17A6 SLC25A35 SRD5A3 SYNDIG1L TGFB3 TMEM165 TRPV4 VRTN YLPM1 ZC2HC1C ZNF320
Column: 12711_2016_189_MOESM12_ESM.xlsx-Plan1-Table_S4_Gene_Pathway_Molecular_Function_GO_Biological_Process_GO_Cellular_Component_GO

Genes (15): CYP24A1 DLGAP5 F2R FEM1B HECW2 IQGAP2 ITGA11 LGALS3 MAPK1IP1L NPHP1 PIAS1 PTP4A2 SAMD4A SOCS4 WDHD1
Column: 12711_2016_189_MOESM11_ESM.xlsx-Plan1-Table_S3_Pathway_and_Gene_Ontology_terms_GO_of_genes_associated_with_significant_SNPs_identified_for_stillborn

Paper: PMC4736284
